Gene lists read by software from the paper's tables and supplementary files (Rummagene). Names were converted to human gene symbols, whatever the organism studied; row order is not kept.

Genes (1618): AAK1 AAMP ABCC3 ABHD17A ABHD5 ABI3 ABLIM1 ABRACL ACAA1 ACAP1 ACOT9 ACSL1 ACTB ACTG1 ACTN1 ACTR2 ACTR3 ADA ADAM8 ADAP1 ADAP2 ADAR ADCY7 ADGRE1 ADGRE2 ADI1 ADISSP ADK ADM ADRM1 ADSS2 AFF1 AGPAT2 AGPAT3 AHNAK AHR AHSA1 AIF1 AKIRIN2 AKNA ALDH16A1 ALDH2 ALDH3B1 ALDOA ALOX5AP AMPD2 ANKRD28 ANKRD36C ANXA1 ANXA2 ANXA2R ANXA4 ANXA5 ANXA6 AP2A1 AP2S1 AP3M2 AP5B1 APEX1 APH1B APMAP APOBEC3A APRT AQP3 AQP9 ARAP1 ARAP2 ARF1 ARHGAP1 ARHGAP15 ARHGAP26 ARHGAP27 ARHGAP4 ARHGAP9 ARHGDIA ARHGDIB ARHGEF40 ARID5A ARID5B ARL4A ARL4C ARL6IP4 ARL6IP5 ARMH1 ARPC1A ARPC1B ARPC2 ARPC3 ARPC4 ARPC5 ARPC5L ARRB1 ARRB2 ARRDC1 ASAH1 ASPH ASXL1 ATF3 ATF7IP2 ATG16L2 ATG2A ATG3 ATOSA ATOSB ATOX1 ATP10D ATP13A3 ATP1A1 ATP1B3 ATP2A3 ATP2B4 ATP5F1B ATP5F1C ATP5F1E ATP5MC2 ATP5MC3 ATP5MF ATP5MJ ATP5MK ATP5PD ATP5PF ATP5PO ATP6AP2 ATP6V0B ATP6V0C ATP6V1B2 ATP8A1 ATRAID ATXN1 ATXN7 B2M B4GALT1 BAG3 BANF1 BASP1 BATF3 BAX BAZ2B BCAP29 BCAP31 BCAT1 BCL10 BCL11B BCL2 BCL2A1 BCL3 BCL9L BEX2 BHLHE40 BID BIN1 BIN2 BIRC3 BLOC1S1 BLVRA BOD1L1 BORCS7 BRI3 BRK1 BST1 BST2 BTG1 BTG3 BTK BTN2A2 C11orf21 C11orf58 C12orf75 C18orf32 C19orf38 C1QA C1orf162 C1orf21 C2CD5 C3AR1 C5AR1 C5AR2 C9orf72 C9orf78 CA2 CACUL1 CACYBP CALCOCO2 CALHM2 CALHM6 CALM2 CALM3 CALML4 CAMK1 CAMK2G CAMK4 CAP1 CAPG CAPNS1 CAPZA1 CAPZA2 CAPZB CARD16 CARD9 CASP1 CASP4 CASP5 CAT CBL CBX3 CCDC117 CCDC12 CCDC88A CCL20 CCL3L1 CCL5 CCM2 CCND2 CCNG2 CCNI CCNL1 CCR1 CCR7 CCSER2 CCT4 CCT5 CCT6A CCZ1 CD14 CD163 CD180 CD2 CD226 CD247 CD27 CD28 CD300A CD300LF CD302 CD320 CD36 CD37 CD3D CD3E CD3G CD44 CD46 CD47 CD48 CD55 CD59 CD6 CD63 CD68 CD69 CD7 CD74 CD79B CD82 CD83 CD84 CD86 CD8A CD8B CD93 CD96 CD99 CDC14A CDC25B CDC42 CDC42EP2 CDC42SE2 CDH23 CDK2AP1 CDK2AP2 CDKN1C CDKN2D CDYL2 CEBPA CEBPB CEP15 CEPT1 CERT1 CFD CFL1 CFP CGAS CHCHD10 CHCHD2 CHD2 CHD3 CHD9 CHLSN CHML CHMP1B CHMP4B CHORDC1 CHST12 CHST15 CHST2 CHST7 CIAO2A CIAO2B CIRBP CKAP4 CKB CKS1B CLCF1 CLDND1 CLEC12A CLEC2D CLEC4E CLEC7A CLIC1 CLIP4 CLTA CLTB CMPK2 CMTM6 CMTM7 CNDP2 CNIH4 CNPPD1 CNPY3 COMMD7 COMMD9 COPE COQ2 CORO1A CORO1B COTL1 COX17 COX5A COX5B COX6A1 COX6B1 COX6C COX7A2 COX7B COX8A COXFA4 COXFA4L3 CPEB4 CPPED1 CPQ CR1 CREB5 CRIP1 CRTAP CSF1R CSF3R CSK CSNK2A1 CST3 CST7 CSTB CTBP2 CTNNB1 CTNNBL1 CTSC CTSD CTSL CTSS CTSW CTSZ CUTA CUX1 CX3CR1 CXCL16 CXCL2 CXCL8 CXCR2 CXCR4 CXXC5 CYB5D1 CYB5R3 CYBA CYBB CYBRD1 CYC1 CYP1B1 CYRIA CYTIP DAPK1 DBNL DCTN3 DDIT4 DDX21 DDX3X DDX60 DEDD2 DENND10 DENND2D DENND3 DENND4A DGKA DGKD DGKZ DIAPH2 DNAJA1 DNAJA4 DNAJB1 DNAJB4 DNASE1L1 DNASE2 DOCK2 DOK2 DPEP2 DRAP1 DSE DUSP2 DUSP5 DYNC1I2 DYNC1LI1 DYNLL1 DYSF EAF2 ECE1 EDEM1 EEF1B2 EEF1G EEIG1 EGR1 EGR3 EHBP1L1 EIF1 EIF3A EIF3K EIF4A1 EIF4A3 EIF4E2 EIF4E3 EIF4EBP1 EIF4G2 EIF4G3 EIF6 ELK3 ELOB ELOC ELOVL5 EMB EMILIN2 EMP3 ENO1 ENTPD1 ENY2 EPB41 EPB41L3 EPN1 EPS8 ERCC1 ERH ERICH1 ERN1 ERP44 ERV3-1 ESRRA ETF1 ETNK1 ETS1 ETV3 EVI2A EVI5 F13A1 F5 FAM107B FAM110A FAM117A FAM117B FAM177A1 FAM204A FAM32A FAM89B FAM8A1 FBP1 FBXL5 FCER1G FCGR1A FCGR2A FCGR3A FCGR3B FCGRT FCMR FCN1 FEM1C FES FGD2 FGD4 FGFBP2 FGL2 FGR FIBP FKBP11 FKBP1A FKBP4 FKBP5 FLII FLNA FLOT1 FLT3LG FMNL2 FNDC3B FNIP2 FOLR3 FPR1 FRAT2 FRMD4B FTH1 FTL GABARAP GABARAPL1 GADD45A GAPT GATA3 GBP4 GCA GCH1 GDI2 GIMAP5 GIMAP7 GLCCI1 GLIPR1 GLS GLT1D1 GMFG GMIP GNAI2 GNAS GNB1 GNB2 GNB4 GNG10 GNG2 GNG5 GNGT2 GNLY GNS GOLGA8A GPBAR1 GPCPD1 GPI GPR132 GPR137B GPR183 GPX4 GRAMD1A GRAP2 GRB2 GRK2 GRK3 GRK6 GRN GSTO1 GSTP1 GTF2I GUCY1A1 GUCY1B1 GUK1 GYPC GZMA GZMB GZMH GZMM H1-2 H1-3 H2AZ1 H3-3A H4C3 HADHA HAGH HAVCR2 HBEGF HCK HCLS1 HCST HDAC7 HDAC9 HEBP2 HEG1 HELB HELZ2 HES1 HES4 HEXA HHEX HIGD2A HINT1 HIPK3 HK1 HK3 HLA-A HLA-DPA1 HLA-DPB1 HLA-DQA1 HLA-DQA2 HLA-DRA HLA-DRB1 HLA-DRB5 HMGA1 HMGB1 HMGN1 HMGN2 HMOX1 HOPX HRH2 HSBP1 HSP90AA1 HSP90AB1 HSPA1A HSPA1B HSPA4 HSPA5 HSPA6 HSPA8 HSPB1 HSPD1 HSPE1 HSPH1 HYCC1 HYCC2 ICAM1 ICAM2 ICAM4 ICOS ID2 IDH2 IER3 IER5 IFI30 IFI44L IFIH1 IFIT1 IFIT2 IFIT3 IFIT5 IFITM3 IFNGR2 IGF2R IKZF3 IL10RA IL10RB IL13RA1 IL15 IL1A IL1RN IL21R IL27RA IL2RG IL32 IL3RA IL4R IL6R IL6ST IL7R IMPDH1 ING2 INPP4B INSR INTS6 IRAK3 IRF1 IRF2BP2 ISG20 ITGA4 ITGA5 ITGAL ITGAM ITGB2 ITGB7 ITK ITM2A ITPR1 ITPRIP ITSN2 IVD IVNS1ABP JAK3 JAML JMJD1C JPT1 JUNB JUP KATNBL1 KCTD12 KDM1B KDM7A KGD4 KIAA0040 KIAA0319L KIAA0513 KIAA0930 KIF2A KLF11 KLF3 KLF4 KLRB1 KLRD1 KLRG1 KLRK1 KMO KYNU L1TD1 L3MBTL3 LAMP2 LAMTOR2 LAMTOR4 LAMTOR5 LAPTM4A LARP1 LARP7 LAT LAT2 LBH LBR LCK LCP2 LDHB LDLR LEF1 LEPROT LFNG LGALS1 LGALS2 LGALS3 LGALS9 LILRA1 LILRA2 LILRA5 LILRB1 LILRB2 LILRB3 LIMD1 LIMD2 LIME1 LIMK2 LIPN LITAF LMAN1 LMNA LMNB1 LMO2 LMO4 LNPEP LPCAT2 LPIN2 LPXN LRPAP1 LRRC25 LRRFIP1 LRRK2 LSM10 LSM6 LSM8 LSP1 LST1 LTA4H LTAP1 LY75 LY9 LYAR LYL1 LYN LYPD2 LYPLA1 LYST LYZ M6PR MAD1L1 MAF MAFB MAFF MAL MAML2 MAN1A2 MAP3K1 MAP3K2 MAP4 MAPK1 MAPK14 MAPKAPK3 MARCKSL1 MATK MBD2 MBP MCL1 MCOLN1 MCRIP1 MCTP1 MCTP2 MDH2 ME2 MED11 MEF2A MEF2C METRNL METTL9 MFSD1 MFSD12 MGAT1 MGAT4A MGST3 MICAL2 MICOS10 MICOS13 MIDN MIEN1 MIF MIIP MIS18BP1 MLLT6 MLX MMP24OS MOB1A MPC1 MPDU1 MPEG1 MPP7 MPRIP MRAS MRPL13 MRPL18 MRPS24 MRPS35 MRPS5 MS4A4A MS4A6A MS4A7 MSN MSR1 MSRB1 MT-CO1 MT-CO2 MT-CYB MT-ND2 MT-ND4 MT2A MTFP1 MTHFD2 MTHFS MTPN MTSS1 MX2 MXD1 MXD3 MYBL1 MYC MYD88 MYL12B MYL6 MYO1G MYOF MZT2A NAA38 NAAA NABP1 NACA NAGA NAIP NAMPT NANS NAP1L1 NAPRT NCF1 NCF2 NCF4 NCK2 NCKAP1L NCOA3 NCOA7 NCOR2 NDUFA1 NDUFA12 NDUFA13 NDUFA2 NDUFA3 NDUFA6 NDUFA7 NDUFAB1 NDUFAF3 NDUFB2 NDUFB3 NDUFB4 NDUFB5 NDUFB7 NDUFC1 NDUFS6 NDUFS7 NDUFV3 NEURL1 NFATC1 NFE2 NFE2L1 NFKB1 NFKBIA NFKBID NFKBIZ NIBAN1 NICOL1 NKTR NLRC5 NME2 NOSIP NOTCH1 NOTCH2 NPC2 NPM1 NR4A1 NRARP NSD3 NSMAF NTAN1 NUCB2 NUDC NUDT16 OAS1 OASL OAZ1 OCIAD2 ODF2L OFD1 OGDH OLIG1 OPTN ORAI2 OSBPL11 OSBPL8 OSER1 OSM OSTF1 OTUD1 OXNAD1 OXR1 P2RX1 P2RY8 P4HA1 P4HB PABPC4 PAG1 PAIP2 PAK1 PAK2 PAPSS2 PARK7 PARP14 PARP8 PARP9 PARVG PASK PAXX PBXIP1 PCED1B PCGF5 PCMT1 PCNX1 PDCD4 PDCD5 PDCD6IP PDCL3 PDE3B PDE4B PDE4D PDE7A PDLIM2 PDLIM5 PDXK PEBP1 PECAM1 PET100 PFDN1 PFDN2 PFDN5 PFKL PFN1 PGAM1 PGGHG PGK1 PGLS PHACTR1 PHF1 PHF19 PHF20L1 PHLDA1 PHLDA2 PHPT1 PHTF2 PIEZO1 PIK3AP1 PIK3CD PIK3CG PIK3IP1 PILRA PIM1 PIP4P2 PITPNM1 PKN1 PKN2 PLAGL2 PLAUR PLBD1 PLCB1 PLCB2 PLCG2 PLD4 PLEKHA1 PLEKHF2 PLEKHO1 PLEKHO2 PLIN2 PLP2 PLSCR1 PLXNB2 PMAIP1 PMVK PNPLA6 PNRC1 PNRC2 POLD4 POLE4 POLK POLR3K POMP POU2F2 PPA1 PPCDC PPDPF PPM1F PPM1G PPM1K PPM1L PPM1N PPP1CA PPP1CB PPP1R10 PPP1R15A PPP1R17 PPP1R2 PPP1R7 PPP2R5C PRADC1 PRAM1 PRDX1 PRDX2 PRDX4 PRDX5 PRELID1 PREX1 PRF1 PRKACA PRKACB PRKCA PRKCH PRKD2 PRMT2IP PROK2 PRR11 PRR13 PRRC2B PSAP PSIP1 PSMA2 PSMA4 PSMA7 PSMB1 PSMB10 PSMB2 PSMB3 PSMB6 PSMB8 PSMB9 PSMC4 PSMD4 PSMD8 PSME1 PSME2 PSTPIP1 PSTPIP2 PTAFR PTEN PTGES3 PTMA PTP4A2 PTP4A3 PTPN18 PTPN22 PTPN4 PTPN6 PTPN7 PTPRJ PTX3 PWWP2B PXN PYCARD PYHIN1 QPCT R3HDM4 RAB10 RAB24 RAB27A RAB2A RAB32 RAB5C RAB8A RABGAP1L RAC2 RALB RALGDS RANBP2 RAP1B RAP2C RAPGEF1 RAPGEF6 RARA RASA2 RASGEF1B RASGRP1 RASL11A RASSF5 RB1 RBBP8 RBL2 RBM3 RBX1 RCAN3 REEP5 RELT REPS1 RERE RESF1 RFFL RFTN1 RGCC RGS1 RGS12 RGS18 RGS19 RHOA RHOB RHOC RHOG RHOH RIC3 RIN3 RIOK3 RIPK2 RIPOR2 RMC1 RNASE2 RNASE6 RNASEK RNASET2 RNF114 RNF122 RNF125 RNF13 RNF130 RNF141 RNF144B RNF149 RNF181 RNF19B RNF213 RNF7 RNH1 RNPEP ROMO1 RORA RP2 RPGR RPL10 RPL10A RPL11 RPL13 RPL13A RPL14 RPL15 RPL17 RPL18 RPL18A RPL19 RPL21 RPL22 RPL23A RPL24 RPL27 RPL27A RPL28 RPL29 RPL3 RPL30 RPL31 RPL32 RPL34 RPL35 RPL35A RPL36 RPL36AL RPL37 RPL37A RPL38 RPL39 RPL4 RPL41 RPL5 RPL6 RPL7 RPL7A RPL8 RPL9 RPLP0 RPLP1 RPLP2 RPS10 RPS12 RPS13 RPS14 RPS15 RPS15A RPS16 RPS18 RPS19 RPS2 RPS21 RPS23 RPS25 RPS26 RPS27 RPS27A RPS27L RPS28 RPS29 RPS3 RPS3A RPS4X RPS5 RPS6 RPS7 RPS8 RPSA RRAS RRBP1 RTN4 RUNX2 RXRA RYBP S100A10 S100A11 S100A12 S100A4 S100A6 S100A8 S100A9 S100Z S1PR1 SAMD3 SAMD4A SAMSN1 SAP18 SAT1 SATB1 SAXO6 SBDS SC5D SCARB2 SCGB3A1 SCIMP SCML4 SCRN1 SDHB SEC11A SEC22B SECTM1 SELENOH SELL SELPLG SEM1 SEMA4D SENP7 SEPTIN1 SEPTIN9 SERF2 SERINC5 SERP1 SERPINA1 SESTD1 SFMBT2 SFT2D1 SFT2D2 SFXN1 SH2B3 SH2D1A SH2D1B SH2D2A SH2D3C SH3BGRL SH3BGRL3 SH3BP1 SH3BP2 SH3BP5 SH3RF1 SIDT2 SIGLEC1 SIGLEC10 SIRPA SIT1 SKAP1 SKAP2 SLA SLC11A1 SLC1A5 SLC24A4 SLC25A24 SLC25A3 SLC25A37 SLC25A5 SLC25A6 SLC2A3 SLC2A6 SLC31A2 SLC38A1 SLC38A2 SLC44A2 SLC66A3 SLC7A7 SLC8A1 SLIRP SMAD1 SMAD2 SMAD7 SMAP2 SMCHD1 SMCO4 SMS SNAP23 SNAP29 SNAPC3 SNF8 SNN SNRNP25 SNRPB SNRPC SNRPG SNRPN SNX10 SNX17 SNX18 SNX2 SNX3 SNX5 SNX9 SOCS1 SOD1 SOD2 SORL1 SORT1 SOX4 SPAG9 SPATA6 SPI1 SPN SPOCK2 SPON2 SPRED1 SPTAN1 SPTBN1 SPTY2D1 SRI SRSF5 SRSF8 SRSF9 SSBP4 SSNA1 ST13 ST3GAL5 STAB1 STAT3 STAT4 STEAP4 STIMATE STING1 STIP1 STK10 STK17A STK32C STK4 STMN1 STMP1 STX10 STX11 STX3 STX7 STXBP2 SUB1 SUGT1 SUMO2 SUPT4H1 SVBP SVIL SVIP SWAP70 SYNE1 SYNE2 SYNGR2 SYT17 SYTL1 SYTL3 TACC1 TADA3 TAF10 TAGLN TAGLN2 TAMALIN TAOK3 TAP1 TASL TBC1D22A TBC1D8 TBCA TBCB TBCC TBXAS1 TC2N TCF7 TCF7L2 TCIRG1 TCP1 TCP11L2 TENT5A TENT5C TES TESC TESPA1 TFEC TFRC TGIF1 THEM4 THEMIS THEMIS2 TIAM1 TICAM1 TIMM8B TIMP1 TIMP2 TJP2 TKT TLE3 TLE4 TLE5 TLN1 TLR2 TLR6 TM9SF4 TMA16 TMBIM4 TMC6 TMED10 TMEM123 TMEM134 TMEM14C TMEM154 TMEM156 TMEM165 TMEM179B TMEM238 TMEM243 TMEM258 TMEM263 TMEM71 TMEM9B TMOD3 TMPO TMSB10 TMSB4X TMT1A TMTC1 TMX4 TNFAIP2 TNFAIP3 TNFAIP6 TNFAIP8 TNFRSF1B TNFRSF8 TNFSF10 TNFSF12 TNFSF13B TNFSF14 TNIK TNNI2 TNRC6C TOMM6 TOMM7 TOPORS TPD52 TPI1 TPM3 TPM4 TPMT TPPP3 TPT1 TRA2B TRABD TRABD2A TRAF1 TRAPPC5 TRAT1 TRIB1 TRIM14 TRIM22 TRIM44 TRIM8 TRIQK TSNAX TSPAN14 TSPAN32 TSTD1 TTC39C TTYH2 TTYH3 TUBA1A TUBA1B TUBB TUT4 TXK TXN TYMP TYROBP UBAC1 UBALD2 UBASH3B UBB UBC UBE2A UBE2D1 UBE2E2 UBE2J1 UBE2R2 UBL5 UBN1 UBR2 UBXN1 UCHL3 UHMK1 UIMC1 ULK2 UNC119 UNC93B1 UPK3A UQCR10 UQCR11 UQCRB UQCRQ USP10 UTRN VAMP2 VAMP3 VAMP5 VASP VAV1 VAV3 VCAN VCL VDAC1 VDAC2 VEGFA VEGFB VMA22 VMO1 VNN2 VPS28 VPS29 VPS35 VPS37B VPS53 VRK2 VSIR VTI1B WARS1 WAS WASF2 WASHC3 WASHC4 WDFY3 WDR1 WDR11 WDR83OS WSB1 WTAP XAF1 XBP1 XRN1 XYLT1 YBX1 YBX3 YIF1A YPEL2 YPEL3 YWHAB YWHAE ZAP70 ZBP1 ZBTB7A ZC2HC1A ZC3H12A ZDHHC1 ZDHHC18 ZEB2 ZFAND2A ZFAND5 ZFAND6 ZFP36 ZFP36L2 ZFR ZNF106 ZNF217 ZNF276 ZNF331 ZNF428 ZNF493 ZNF703 ZNF706 ZNG1A ZNHIT1 ZSWIM7 ZYX
Column: pnas.2221007120.sd02.xlsx-Non_classical_monocytes-gene
Caption: Dataset S02 (XLSX)  Click here for additional data file

Genes (1176): A1BG AAK1 ABLIM1 ACAA1 ACADVL ACER3 ACTB ACTG1 ACTN1 ACTR2 ADAM15 ADAM17 ADAM28 ADAM8 ADGRE5 ADI1 ADISSP AFF3 AGO2 AGTPBP1 AHNAK AHR AKIRIN2 AKNA AKR1A1 AKR7A2 ALCAM ALDH2 ALG2 ALKBH7 ALOX5AP ANKRD28 ANXA1 ANXA2 ANXA2R ANXA5 AP1G1 AP1S2 AP2M1 AP2S1 AP3M2 APEX1 APIP APOBEC3A APPL1 AQP3 AQP9 ARAP1 ARAP2 AREG ARF3 ARF5 ARF6 ARHGAP26 ARHGAP31 ARHGEF40 ARID5A ARID5B ARL4C ARL5A ARL5B ARL6IP4 ARL8B ARPC1B ARPC2 ARPC3 ASPH ATF3 ATF5 ATG16L2 ATG2A ATM ATOX1 ATP13A3 ATP1B1 ATP1B3 ATP2B1 ATP5F1A ATP5F1B ATP5F1C ATP5F1D ATP5F1E ATP5MC1 ATP5MC2 ATP5MC3 ATP5ME ATP5MF ATP5MG ATP5MK ATP5PB ATP5PF ATP6V1F AXL B2M B4GALT1 BACC1 BAG1 BAIAP2 BANF1 BASP1 BATF3 BAZ2B BBC3 BCAS2 BCL11A BCL11B BCL2A1 BCL3 BCL6 BEST1 BEX2 BHLHE40 BID BIN2 BIRC3 BLOC1S1 BLOC1S6 BLVRB BORCS5 BRI3BP BRK1 BTBD7 BTF3 BTG1 BTN3A2 BUD23 BZW2 C12orf57 C16orf54 C1QBP C1orf162 C1orf54 C4orf33 C5AR1 CACNA2D3 CALHM6 CALM2 CAMK4 CAMTA1 CANX CAPG CAPN2 CAT CBX6 CCDC50 CCDC6 CCDC88A CCDC88C CCND2 CCNDBP1 CCNL1 CCT2 CCT6A CCT8 CD1C CD1D CD247 CD27 CD28 CD300LB CD302 CD320 CD33 CD3D CD3E CD3G CD40 CD44 CD6 CD63 CD68 CD7 CD74 CD82 CD83 CD86 CD8A CD8B CD96 CDA CDC37 CDC42EP3 CDK2AP1 CDKN1A CDKN1C CDKN2D CDV3 CEBPD CEMIP2 CEP63 CFL1 CFP CHCHD2 CHLSN CHMP1B CHMP5 CHRNE CHST15 CIAO2A CIITA CKLF CLEC10A CLEC12A CLEC2D CLEC4A CLEC7A CLIC1 CLIC2 CLIP4 CLN8 CLNS1A CLTA CLTB CNPY3 COMMD9 COMT COP1 COPE COPZ1 COTL1 COX4I1 COX5A COX5B COX6A1 COX6B1 COX6C COX7A2L COX7B COX8A COXFA4 COXFA4L3 CPNE3 CPVL CR1 CREBRF CREM CRIP1 CRIP3 CRTAP CRYBG1 CRYBG3 CSF2RA CSRNP1 CST3 CST7 CSTA CSTB CTDNEP1 CTNNA1 CTNNB1 CTNNBIP1 CTNNBL1 CTNND1 CTSC CTSD CTSH CTSW CTSZ CTTNBP2NL CWC25 CXCL16 CXCL3 CXCR2 CYB5D1 CYB5R3 CYB5R4 CYBA CYBB CYC1 CYCS CYFIP2 CYP2S1 CYP51A1 CYRIA CYTH4 DBI DDAH2 DDIT3 DDIT4 DDT DDX21 DDX60L DECR1 DEK DENND1B DENND2D DENND3 DENND4A DGLUCY DIPK2A DNAJB1 DNAJC15 DNASE1L3 DOCK5 DOK3 DPYSL2 DSE DST DTNA DUSP2 DUSP22 DUSP23 DUSP3 DUSP4 DUSP5 DYNC1H1 DYNLL1 DYSF ECE1 ECHS1 EDEM1 EEF1E1 EEF1G EEIG1 EEIG2 EGLN1 EGR3 EID1 EIF2AK4 EIF3A EIF3E EIF3F EIF3H EIF3J EIF3K EIF3L EIF3M EIF4A1 EIF4A2 EIF4A3 EIF4B EIF4E2 EIF4EBP1 EIF6 EMILIN2 EMP1 EMP3 ENHO ENO1 ENSA EOLA1 EP300 EPB41L2 EPB41L3 ERBIN ERCC1 EREG ESD ETHE1 ETS1 ETV3 ETV6 EVI2A EZR FABP5 FAM107B FAM162A FBP1 FBXO32 FCER1A FCER1G FCGR2A FCGR2B FCGR3A FCGR3B FCGRT FCMR FCN1 FES FFAR2 FGD2 FGD3 FGFBP2 FGL2 FIBP FILIP1L FKBP1A FLT1 FLT3 FLT3LG FNIP2 FOLR3 FOSB FOSL1 FOSL2 FPR2 FPR3 FRMD4B FSCN1 FTH1 FUOM FYB1 GABARAP GABARAPL1 GABARAPL2 GADD45B GADD45GIP1 GAPDH GAS6 GATA3 GBP2 GBP5 GCA GDI2 GEM GIMAP1 GIMAP4 GIMAP5 GIMAP6 GIMAP7 GIMAP8 GLIPR1 GLO1 GLRX3 GLT1D1 GLUD1 GLUL GNA13 GNA15 GNAI2 GNAQ GNAS GNG5 GNL3 GNLY GPAT3 GPATCH11 GPR132 GPR157 GPR174 GPR183 GPR84 GPX4 GRAP2 GRHPR GRN GSN GSTO1 GSTP1 GTF2B GTF3C6 GZF1 GZMA GZMB GZMH GZMM H1-10 HACD4 HADHA HAVCR2 HBEGF HCK HDAC9 HERC5 HERPUD1 HEXB HEXIM1 HGSNAT HIGD2A HINT1 HLA-A HLA-B HLA-C HLA-DMA HLA-DMB HLA-DOA HLA-DPA1 HLA-DPB1 HLA-DQA1 HLA-DQA2 HLA-DQB1 HLA-DRA HLA-DRB1 HLA-DRB5 HLA-E HLA-F HMGA1 HMGN1 HMGN3 HNRNPAB HNRNPD HNRNPF HNRNPM HOPX HPS5 HSD17B10 HSD17B12 HSPH1 ICAM1 ICOS ID1 ID2 ID3 IDH3G IDI1 IDO1 IER3 IFI30 IFI44L IFIT1 IFIT2 IFIT3 IFITM1 IFITM2 IFITM3 IFNGR1 IFRD1 IGF2R IGFBP7 IGFLR1 IGSF6 IKZF3 IL10 IL10RA IL13RA1 IL17RA IL18 IL1A IL1B IL1R2 IL1RN IL32 IL3RA IL4I1 IL7R ILF2 IMPA2 INHBA INPP4B INSIG1 INTS6 IPO7 IQSEC1 IRAG2 IRF1 IRF2BP2 IRF4 IRF7 IRF8 ITK ITM2A ITM2B ITPRIP JAML JMJD1C JOSD1 JUNB KATNBL1 KCNK6 KCTD12 KCTD20 KDM6B KHDRBS1 KLF2 KLF4 KLF6 KLRB1 KLRD1 KLRG1 KLRK1 KMT2C KPNA2 KTN1 KYNU LAMP2 LAMTOR1 LAMTOR2 LAP3 LARS1 LAT LBH LCK LDHA LDHB LDLR LDLRAD4 LEF1 LEPROTL1 LGALS1 LGALS2 LGALS3 LGALS9 LGMN LILRA5 LILRB2 LILRB3 LILRB4 LIME1 LIMK2 LIMS1 LINS1 LITAF LMNA LPXN LRMDA LRRC25 LRRC8C LRRFIP1 LRRK1 LSM7 LSP1 LST1 LTB LY86 LY96 LYN LYZ MACROH2A1 MAF MAFF MAFG MAL MALT1 MAML2 MAN2B1 MAP3K13 MAP3K20 MAP3K8 MARCKSL1 MAT2A MATK MBOAT7 MCOLN2 MCTP2 MCUR1 MDH2 MED13L MEF2C METAP2 METRNL MFSD1 MGAT4A MGST2 MIDEAS MIF4GD MKNK2 MLEC MNDA MPEG1 MPST MRPL23 MRPL33 MRPL52 MRPS15 MRPS24 MS4A6A MS4A7 MT-ND2 MT2A MTCH2 MTDH MTHFD1L MTHFD2 MTMR14 MTSS1 MXD1 MXI1 MYADM MYBL1 MYL6 MYO1E MYOF MZT2A N4BP2L2 NAA38 NABP1 NAF1 NAGA NAIP NAMPT NAP1L1 NAPA NAPRT NAV1 NBDY NBN NCF1 NCF2 NCF4 NCOA1 NCOR2 NDEL1 NDRG2 NDUFA1 NDUFA10 NDUFA11 NDUFA12 NDUFA13 NDUFA6 NDUFAB1 NDUFB1 NDUFB10 NDUFB2 NDUFB4 NDUFB5 NDUFC2 NDUFS2 NDUFS3 NDUFS4 NDUFS6 NDUFS7 NDUFS8 NDUFV2 NDUFV3 NET1 NFE2L2 NFKB1 NFKBID NFKBIE NIBAN1 NIBAN2 NIPSNAP2 NIPSNAP3A NLRP3 NME1 NME2 NMI NOPCHAP1 NPL NQO2 NR4A1 NR4A2 NR4A3 NRARP NREP NRGN NRIP1 NRROS NSMAF NSUN6 NT5C2 NUBP1 NUCLEOLIN NUDT1 NUMB NXT1 OAZ2 ODF2L OLA1 OLR1 OPN3 OPTN OSM OSTC OTULINL OXNAD1 OXSR1 P2RY13 PABPC1 PAK1 PARK7 PARVB PARVG PBXIP1 PCBP1 PCBP2 PCED1B PCNX1 PDCL3 PDE3B PDE4A PDE4B PDGFB PDLIM1 PDLIM7 PEA15 PEBP1 PFDN2 PFKFB3 PFN1 PGGHG PGK1 PGLS PHB1 PHB2 PHC2 PHF20L1 PHLDA2 PHPT1 PICALM PID1 PIGA PIK3AP1 PIK3IP1 PILRA PIM3 PKIB PKM PLAAT4 PLAUR PLBD1 PLCG2 PLD4 PLEKHO1 PLEKHO2 PLP2 PLXNC1 PML PNP POLR1F POLR2L POMP PON2 PPA1 PPIA PPIB PPIF PPP1CB PPP1R10 PPP1R12A PPP1R14A PPP1R14B PPP2R2A PPP2R5C PPP4R1 PPP4R3A PPT1 PRC1 PRCP PRDM1 PRDM8 PRDX3 PRELID1 PREX1 PRF1 PRKCH PRKD2 PRMT9 PROK2 PSAP PSMA1 PSMA2 PSMA4 PSMA6 PSMA7 PSMB1 PSMB6 PSMC4 PTEN PTGIR PTGS2 PTMA PTMS PTPMT1 PTPN4 PTPRC PTPRE PTRHD1 PTTG1IP PURB PXDC1 PYCARD PYHIN1 QKI RAB11FIP1 RAB31 RAB32 RAB34 RAB37 RAB7A RAB7B RAC1 RAC2 RACK1 RALA RANBP2 RAP2B RAPGEF1 RASA3 RASGRP1 RASSF4 RASSF5 RB1 RBIS RBM3 RBP7 RBPJ RBX1 RCC2 REL REPIN1 RESF1 REV3L RGL4 RGS1 RGS10 RGS2 RHOH RIC3 RILPL2 RIN3 RIPOR2 RNASE2 RNASE6 RNASEK RNASET2 RNF130 RNF168 RNF19B RNF213 RNF24 RNH1 ROGDI ROMO1 RORA RPL15 RPL22 RPL23 RPL26 RPL31 RPL35 RPL36A RPL37 RPL37A RPL4 RPL6 RPL7 RPL8 RPLP0 RPLP1 RPS11 RPS13 RPS16 RPS17 RPS2 RPS23 RPS24 RPS3A RPS6KA3 RPS6KA4 RPS7 RPS8 RRM2B RRP12 RSAD2 RSRP1 RTF2 RTN1 RTN4 RTRAF RUFY3 RUNX1 RUNX3 RXRA S100A10 S100A4 S100A6 S1PR1 S1PR4 SAMD3 SAMD4B SAMD9 SAMHD1 SAMSN1 SCML4 SCNM1 SCP2 SEC11A SEC11C SEC14L1 SEC61B SELENOK SELENOM SEM1 SEMA4A SEMA4D SEPTIN1 SERBP1 SERF2 SERP1 SERPINB1 SERPINB6 SERPINB8 SERPINB9 SERPINF1 SESN1 SET SFT2D3 SH2B3 SH2D1A SH3BGRL SH3BGRL3 SH3BP4 SHISA5 SHKBP1 SHTN1 SIGLEC6 SIT1 SKAP1 SLAMF8 SLC11A1 SLC16A3 SLC20A1 SLC25A19 SLC25A3 SLC25A5 SLC25A6 SLC2A3 SLC44A2 SLC6A6 SLC7A5 SLFN5 SMCHD1 SMDT1 SMS SNAI1 SNF8 SNRNP25 SNRPB SNRPD1 SNRPF SNU13 SNX17 SNX3 SOCS3 SORL1 SOX4 SP140 SPAG9 SPATA13 SPATS2L SPECC1 SPIB SPINT2 SPOCK2 SQLE SRA1 SRGN SRP72 SRSF3 SRSF9 SSR1 SSR3 ST13 STARD4 STARD7 STEAP4 STK17A STK38L STK4 STMN3 STX11 STX3 SUB1 SULF2 SUPT4H1 SYAP1 SYNE1 SYNE2 SYNGR2 TAGAP TAGLN2 TAMALIN TAP1 TBC1D10C TBC1D9 TBCA TC2N TCEAL4 TCF4 TCF7 TCTN3 TGFBI TGIF1 THAP2 THBD THBS1 THEMIS TIGAR TIMM13 TIMM8B TIMP1 TIPARP TLE3 TLR1 TLR6 TMED10 TMEM109 TMEM14C TMEM273 TMSB10 TMSB4X TNFAIP6 TNFAIP8 TNFRSF10B TNFSF9 TNIK TNRC6C TOMM6 TOP1MT TPI1 TPM3 TPM4 TPMT TPP1 TPRA1 TRAF1 TRAPPC1 TRAPPC5 TRAT1 TREM1 TRIB1 TRIM25 TRMT6 TRPS1 TSC22D3 TSPAN14 TSPAN33 TSPO TTC19 TTC7A TUBA1A TUBA1B TUBA1C TUBB6 TUFM TWF2 TXK TXN TXN2 TXNDC17 TXNIP TXNL1 UBE2E2 UBE2L3 UBN1 UPF2 UPK3A UQCR10 UQCRH UQCRQ USP10 USP15 USP32 UTF1 UVRAG VAMP2 VAMP8 VASH1 VDAC1 VDAC2 VDR VEGFA VIM VMA21 VNN2 VPS29 VPS35 WDFY3 WDFY4 WDR45B WDR83OS WIPF1 WSB1 XRCC6 YBX1 YBX3 YIF1B YPEL3 YWHAB YWHAE YWHAG YWHAH ZAP70 ZBP1 ZC3H12A ZC3H12C ZDHHC18 ZFHX3 ZFP36L2 ZMIZ1 ZNF331 ZNF385A ZNF503 ZNFX1 ZSWIM7
Column: pnas.2221007120.sd02.xlsx-Myeloid_DCs-Unnamed_0
Caption: Dataset S02 (XLSX)  Click here for additional data file

Genes (1675): A1BG AACS AAK1 AATF ABCA2 ABCE1 ABCF2 ABHD15 ABHD17B ABHD6 ACADM ACAT1 ACOT7 ACOX3 ACP1 ACSL3 ACTN4 ACTR10 ADA ADA2 ADAM19 ADAM9 ADD1 ADGRB3 ADGRG5 ADGRL1 ADI1 ADK AEBP1 AFF3 AGPAT1 AGPAT2 AGPAT5 AGTRAP AHCY AHI1 AHSA1 AIDA AIFM1 AIMP1 AK1 AK2 AK6 AKAP9 AKIRIN1 AKIRIN2 AKR1A1 AKR7A2 ALCAM ALDH2 ALG2 ALG5 ALOX5AP ALYREF AMIGO2 ANAPC11 ANAPC16 ANGEL2 ANKRD11 ANKRD12 ANKRD39 ANKRD49 ANTKMT ANTXR2 ANXA1 AOAH AP1S1 AP1S3 AP3B1 AP3D1 AP3S1 APBB1IP APEX1 APOL6 APP APRT APTX AQP9 ARF1 ARFGAP3 ARHGAP1 ARHGAP17 ARHGAP18 ARHGAP24 ARHGAP26 ARHGAP27 ARHGAP5 ARHGAP9 ARHGDIB ARHGEF7 ARID1B ARID3A ARL4C ARL5A ARL6IP1 ARLN ARMC1 ARMCX3 ARMCX6 ARMH1 ARSA ASCC3 ASIP ASMTL ASPH ATG101 ATG4C ATOSA ATOX1 ATP13A1 ATP13A2 ATP2B1 ATP2B4 ATP5F1B ATP5F1C ATP5F1D ATP5F1E ATP5MC3 ATP5MG ATP5MK ATP5PB ATP6V0B ATP6V0E1 ATP6V1G1 ATP6V1H ATRAID ATXN10 ATXN7L3B AUTS2 AVEN AZIN1 AZIN2 B4GALT1 B4GALT4 BACC1 BAG1 BAHCC1 BAK1 BANP BARD1 BAX BAZ1B BCL11A BCL7A BEND6 BEX4 BICD1 BICD2 BIRC3 BKGD BLNK BLTP2 BOLA3 BORCS7 BRAP BRI3BP BRIX1 BRMS1L BRPF1 BST2 BTAF1 BTG1 BTG2 BTK BUB3 C11orf58 C12orf75 C18orf32 C19orf25 C19orf53 C1QBP C20orf96 C22orf39 C5AR1 CADM4 CALM2 CALR CALU CAMTA1 CANX CAPG CAPN1 CAPN15 CAPN2 CARD11 CARHSP1 CASP1 CASP3 CASZ1 CAT CBFA2T3 CBX4 CBX6 CCDC102B CCDC112 CCDC12 CCDC138 CCDC14 CCDC152 CCDC183 CCDC186 CCDC43 CCDC47 CCDC50 CCDC57 CCDC69 CCDC88A CCL4 CCNB1IP1 CCR2 CCS CCT2 CCT3 CD164 CD180 CD2 CD2AP CD300E CD320 CD38 CD3D CD3G CD4 CD48 CD52 CD68 CD69 CD74 CD99 CDC123 CDC16 CDC42EP3 CDCA7L CDH1 CDK11A CDK2AP2 CDKN1B CDYL CEBPB CENPE CENPT CEP112 CEP128 CEP290 CEPT1 CERS6 CFAP119 CFAP68 CFD CFLAR CFP CGAS CHAF1A CHAMP1 CHCHD10 CHCHD2 CHD9 CHID1 CHKB CHM CHMP4B CHMP5 CHPF CHPF2 CHPT1 CHST12 CIAO2A CIAO2B CIB2 CKAP2 CKS1B CKS2 CLCN5 CLEC4C CLEC7A CLIC3 CLN3 CLN8 CLPTM1 CLPTM1L CLPX CLSTN1 CLTC CMKLR1 CMSS1 CMTM3 CMTR2 CNDP2 CNOT7 CNP CNPY3 CNTRL COA4 COA5 COASY COBLL1 COG2 COG3 COL24A1 COMMD10 COMMD3 COMMD6 COMT COPE COPG1 CORO1C COTL1 COX16 COX19 COX5A COX6B1 COX6C COX7A2 COX7A2L COX8A COXFA4 CPED1 CPLANE1 CPNE3 CPSF3 CPSF4 CREB3L2 CRIM1 CRPPA CRYBG3 CSF2RA CSF2RB CSNK1E CSNK1G3 CSNK2A1 CST3 CTNNBL1 CTNS CTSB CTSC CTSZ CUEDC1 CUEDC2 CUL4B CUX1 CUX2 CXCR3 CXXC5 CYB561A3 CYB5B CYBA CYBB CYFIP2 CYP20A1 CYP46A1 CYRIB CYSLTR1 CYTH4 CYYR1 DAAM1 DAB2 DACH1 DAD1 DAP DBI DBNL DCAF12 DCK DCPS DCTN1 DDA1 DDAH2 DDB1 DDI2 DDOST DDT DDX17 DDX20 DDX42 DDX59 DDX60L DEF8 DENND5B DERL2 DERL3 DFFA DHRS7 DHTKD1 DHX15 DHX29 DHX9 DIPK2A DMXL1 DNAJB11 DNAJB4 DNAJB9 DNAJC1 DNAJC4 DNAJC7 DNAJC9 DNASE1L3 DNASE2 DNM2 DPP7 DPPA4 DPYD DPYSL2 DR1 DRD4 DSN1 DST DSTN DTWD1 DTWD2 DUSP1 DUSP2 DUSP22 DUSP5 DUT DYNC2I1 DYNLL1 DYRK3 DYRK4 E2F5 E4F1 EAF2 EBAG9 EBP ECHDC1 EDEM1 EDEM2 EDF1 EDRF1 EEF1AKMT2 EEF2 EEF2K EFHC1 EGLN3 EI24 EIF1AX EIF2A EIF2AK4 EIF2S2 EIF3D EIF3J EIF3L EIF3M EIF4A3 EIF4B EIF4EBP3 EIF4G2 ELAVL1 EMB EMC4 EMC7 EMILIN1 ENDOV ENOPH1 ENOX2 ENPP2 ENTPD7 EOLA1 EOLA2 EPHB1 EPS8L2 ERCC1 ERCC6L2 ERG28 ERGIC3 ERH ERLN ERN1 ERO1B ERP29 ESD ESF1 ESR2 EXOC6 EXOSC5 F11R FAABTP FAAH FABP5 FAHD2A FAM221B FAM24B FANCF FBH1 FBLIM1 FBP1 FBRSL1 FBXW5 FCER1A FCER1G FCGRT FCHSD2 FCRL5 FCRLA FERMT3 FES FEZ2 FGD2 FGL2 FGR FH FHIP1A FICD FIP1L1 FKBP2 FKBP3 FKTN FLNA FLNB FLT3 FLYWCH2 FMNL3 FNBP1L FRYL FUBP1 FUNDC1 FUT7 FUT8 FUZ FYCO1 FZD3 GABARAPL2 GABRR2 GAK GALK1 GALNT1 GALNT2 GALNT3 GALNT7 GAPDH GAPT GAS6 GBP2 GCHFR GCSH GDI2 GFUS GGA2 GHRL GIMAP1 GIMAP4 GIMAP7 GINM1 GLCE GLI4 GLIPR1 GLO1 GLRX5 GLT8D1 GMFG GNA12 GNA15 GNAS GNB1 GNB4 GNG5 GNG7 GNPAT GNPTG GOLGA3 GORASP2 GOT1 GOT2 GPAA1 GPATCH11 GPM6B GPR183 GPS1 GRAMD1B GRAMD4 GRHPR GRN GRSF1 GSN GSPT2 GSTP1 GSTZ1 GTF2A2 GTF2E2 GTF2I GTF3A GTF3C6 GTPBP3 GUCD1 GUCY1A1 GUK1 GYS1 GZMB H2AZ2 HADHA HARS2 HDAC2 HDAC9 HEATR5B HEATR6 HELLS HERPUD1 HEXA HHAT HIBCH HIGD1A HINT1 HINT2 HIP1 HLA-A HLA-C HLA-DMA HLA-DMB HLA-DOA HLA-DPA1 HLA-DPB1 HLA-DQA1 HLA-DQA2 HLA-DQB1 HLA-DRA HLA-DRB1 HLA-DRB5 HLA-E HLA-F HLTF HM13 HMBS HMGN1 HMGN2 HMGN3 HMGXB3 HNRNPA1L2 HNRNPD HNRNPUL1 HOMER1 HOXB4 HRAS HS3ST1 HS3ST3B1 HSD17B4 HSP90AA1 HSP90AB1 HSP90B1 HSPE1 HYI HYOU1 IBTK ICE2 ID1 IDH3A IDH3G IER5 IFI30 IFI35 IFI6 IFITM2 IFITM3 IFNAR2 IFT172 IFT25 IFT74 IGF2R IGFBP2 IGFBP3 IGFLR1 IL16 IL18R1 IL32 IL3RA INF2 ING1 ING3 ING4 INPP4A INTS11 INVS IPO5 IQCE IQGAP2 IRAK4 IREB2 IRF1 IRF4 IRF7 IRF8 ITCH ITFG2 ITGAX ITM2B ITM2C ITPR1 ITPR2 IVD JAML JCHAIN JTB JUN JUNB KAT2A KCNG2 KCTD5 KDELR1 KDELR2 KDM4B KIAA0930 KIF20B KIF2A KIF5B KIFAP3 KIRREL3 KLF16 KLF2 KLF3 KLHL22 KLHL33 KLHL6 KMO KMT5B KPNA5 KPTN KRABD2 KRABD5 KRT5 KRTCAP2 KTI12 KTN1 L3MBTL3 LAGE3 LAIR1 LAMP5 LAMTOR5 LAP3 LARS1 LCNL1 LDHB LDLRAD4 LEPROT LETM1 LGALS3 LGMN LHFPL2 LIG3 LILRA4 LILRB4 LIMD1 LIME1 LMAN1 LMAN2 LMNB2 LNPK LRP5 LRP8 LRRC26 LRRC36 LRRK1 LSM10 LSM14A LSM3 LSM4 LSM5 LSM8 LTAP1 LTK LTV1 LUC7L LY6E LY9 LYPLA1 LYST LZIC LZTFL1 MACC1 MAD2L1 MAD2L2 MAGEH1 MAGOHB MALT1 MAN1A1 MAN2B1 MANF MAP10 MAP1A MAP2K6 MAP4K1 MAP4K4 MAP7D3 MAPK1IP1L MAPKAP1 MAPKAPK2 MARCKS MASTL MCC MCCC1 MCFD2 MCL1 MCM5 MCM6 MCOLN2 MCTS1 MCUR1 MDFIC MDM4 MDN1 MDP1 ME2 MED19 MED26 MEF2C MEF2D MELTF MESD METTL25 MFN1 MFSD12 MFSD2A MGAT1 MGAT4A MGLL MGST2 MIA2 MIB2 MICU2 MIDEAS MIER3 MIF4GD MIIP MIS18BP1 MKKS MLEC MLF2 MLXIP MMP23B MNAT1 MOB1A MOB1B MPEG1 MPG MPHOSPH10 MPLKIP MPZL1 MRE11 MRPL2 MRPL20 MRPL23 MRPL3 MRPL36 MRPL51 MRPL57 MRPS10 MRPS15 MRPS21 MRPS25 MRPS31 MRPS34 MRPS6 MRPS7 MS4A6A MSN MSRB3 MT-ATP6 MT-CO1 MT-CO3 MT-CYB MT-ND1 MT-ND2 MT-ND3 MT-ND4 MT-ND6 MT2A MTCH2 MTCL2 MTDH MTMR14 MTMR9 MXD4 MXRA7 MYBL2 MYCBP MYCL MYDGF MYL12A MYL6B MYO1E MYO9A MZB1 N4BP2 N4BP2L1 NAA10 NAA15 NAA38 NAA40 NACA NAGA NAMPT NAPA NARS1 NASP NBDY NCBP2AS2 NCF2 NCOA7 NCOR2 NDRG1 NDUFA1 NDUFA2 NDUFA7 NDUFA8 NDUFA9 NDUFAB1 NDUFAF1 NDUFAF3 NDUFB1 NDUFB11 NDUFB2 NDUFB3 NDUFB4 NDUFC2 NDUFV2 NECTIN1 NEDD8 NEK8 NEMF NEMP2 NENF NFATC2IP NFE2L1 NFKBIA NFU1 NFX1 NGLY1 NHP2 NIBAN3 NIFK NIN NIP7 NIPA1 NIPA2 NIPAL3 NISCH NKAP NKIRAS2 NLRP2 NLRP7 NME2 NME3 NME4 NME8 NMT1 NNT NONO NOP56 NOPCHAP1 NOTCH4 NPC1 NPC2 NRDC NREP NRP1 NSL1 NSMCE2 NTAN1 NUCB2 NUCLEOLIN NUDCD2 NUDT1 NUDT16L1 NUDT17 NUDT22 NUP210 NUP42 NUP85 NUP88 NUP93 NUS1 NUTF2 OCIAD1 OCIAD2 OFD1 OGT OPN3 ORAI3 OS9 OSBPL8 OST4 OSTC OTULINL P2RX1 P2RY1 P2RY14 P2RY6 PABIR2 PACC1 PACSIN1 PAFAH2 PAIP1 PAIP2B PANK3 PAPLN PARK7 PARP10 PARVB PARVG PATZ1 PAXX PBX3 PCMTD1 PCNT PCNX4 PDCD11 PDCD2L PDE12 PDGFB PDIA3 PDIA4 PDIA5 PDIA6 PDXP PEA15 PEBP1 PET100 PEX19 PEX2 PFDN2 PFKFB2 PFKP PGD PHACTR1 PHB1 PHC3 PHEX PHF14 PHLPP2 PHPT1 PHYHD1 PIGN PIGQ PIP5K1A PKD1 PKIG PLAAT3 PLAAT4 PLAC8 PLD4 PLEKHJ1 PLP2 PLVAP PLXNA4 PMEPA1 PNN POLB POLE3 POLG POLR2A POLR2J POLR2L POLR3K POM121 POMP POMZP3 PON2 POP5 PPBP PPHLN1 PPIA PPIB PPIL2 PPM1G PPM1J PPM1K PPOX PPP1R14A PPP1R14B PPP1R16B PPP1R2 PPP1R37 PPP6R1 PRDX3 PRDX5 PRDX6 PREB PREPL PRKCB PRKRA PRMT1 PRMT7 PRMT9 PROC PRPF40A PRPSAP2 PRXL2A PSENEN PSMA2 PSMA3 PSMB1 PSMB2 PSMB3 PSMB6 PSMB7 PSMC3IP PSMD13 PSMD14 PSMD3 PSMD7 PSME3 PTCH2 PTCRA PTGDS PTGES2 PTGS2 PTK7 PTMS PTPMT1 PTPN1 PTPN11 PTPN2 PTPRC PTPRE PTPRS PTRHD1 PWP1 PWWP3A PXK PYCARD QDPR RAB11B RAB11FIP2 RAB14 RAB38 RAB40B RAB4B RAD50 RAD51AP1 RAD51D RAN RANBP1 RANBP2 RANBP3 RANBP6 RAP1GAP2 RAP1GDS1 RAP2A RASD1 RASSF2 RASSF7 RB1 RBBP6 RBCK1 RBIS RBM6 RBM7 RBX1 RC3H2 RCC1L RCN2 RDH11 REC8 RECQL5 REEP5 REPIN1 RER1 REXO2 RFXANK RFXAP RGCC RGS1 RHBDD1 RIC8A RIMOC1 RIMS3 RMDN3 RMP64 RNASE6 RNASEH2B RNASEH2C RNASEK RNASET2 RNF130 RNF5 ROMO1 RPA3 RPAP3 RPE RPL15 RPL22L1 RPL23 RPL37 RPL37A RPL6 RPLP0 RPN1 RPN2 RPP25 RPP38 RPS10 RPS11 RPS13 RPS23 RPS24 RPS28 RPS3A RPS6KA4 RPS8 RRBP1 RREB1 RRP8 RSF1 RSKR RTF2 RUBCN RUBCNL RUFY3 RUNX2 RUVBL1 S100A10 S100A4 S100A9 SAMHD1 SAMSN1 SAP18 SAP30BP SCAF1 SCAF4 SCAMP2 SCAMP4 SCAMP5 SCARB1 SCARB2 SCN9A SCRN1 SCT SCYL3 SDCCAG8 SDHAF3 SDHAF4 SDHC SEC11C SEC13 SEC31A SEC61A1 SEC61B SEC61G SEC62 SEL1L SEL1L3 SELENOF SELENOH SELENOS SELENOT SELL SELPLG SEMA7A SENP6 SEPTIN1 SEPTIN11 SEPTIN6 SEPTIN9 SERBP1 SERF2 SERPINA1 SERPINB8 SERPINF1 SERPINF2 SERPINI1 SET SETBP1 SETDB1 SF3A2 SF3B5 SF3B6 SFT2D1 SFT2D2 SGK1 SGSM3 SH2B3 SH3BGR SH3GLB2 SH3KBP1 SH3TC1 SHD SIDT1 SIGLEC6 SINHCAF SIRPB1 SIRT7 SIT1 SIVA1 SKA2 SKAP2 SLA2 SLAMF7 SLC12A2 SLC12A3 SLC15A4 SLC18A2 SLC1A5 SLC20A1 SLC23A2 SLC25A16 SLC25A4 SLC25A5 SLC26A2 SLC2A1 SLC2A3 SLC2A8 SLC2A9 SLC30A5 SLC33A1 SLC33A2 SLC35E1 SLC35F3 SLC35H1 SLC37A1 SLC38A1 SLC38A9 SLC39A10 SLC39A3 SLC39A6 SLC3A2 SLC41A2 SLC4A3 SLC60A2 SLC7A11 SLC7A5 SLC7A6 SLC8B1 SLC9A7 SLCO3A1 SMAD3 SMAD7 SMAP2 SMARCAD1 SMARCAL1 SMARCB1 SMC3 SMC6 SMCHD1 SMG7 SMIM14 SMIM15 SMIM19 SMIM3 SMIM5 SMIM8 SMNDC1 SMPD3 SMU1 SNAP29 SNCA SND1 SNRNP200 SNRNP25 SNRNP35 SNRNP70 SNRPB SNRPD3 SNRPF SNRPN SNU13 SNX1 SNX18 SNX3 SNX4 SNX6 SNX9 SOCS1 SOD2 SON SOX4 SP110 SPAG7 SPATS2 SPCS1 SPCS2 SPCS3 SPECC1L SPIB SPICE1 SPINT2 SPNS3 SRCAP SRGAP2 SRGAP2B SRM SRP14 SRP19 SRP9 SRPRA SRPRB SRRM2 SRSF1 SRSF9 SSBP1 SSR1 SSR3 SSR4 SSRP1 ST14 ST3GAL2 ST3GAL4 ST6GAL1 ST6GALNAC4 STAG1 STAMBPL1 STARD7 STAU1 STK11IP STK25 STK38L STK4 STMN1 STOX1 STRBP STRN3 STT3A STX5 STX7 SUB1 SULF2 SUMO3 SUPT16H SUPT5H SURF1 SURF6 SUSD1 SVIP SYF2 SYK SYNRG SYS1 TACC1 TAF11 TAF15 TAF3 TAGAP TAGLN2 TAPBP TAPBPL TARBP1 TASL TASP1 TATDN3 TAX1BP3 TBC1D4 TCEA1 TCEAL9 TCF20 TCF3 TCF4 TCL1A TEN1 TES TEX2 TFPT TFRC TGDS TGFBI TGFBR2 THAP6 THEMIS2 THOC7 TIA1 TIFAB TIMM10 TIMM13 TIMM23 TIMM8B TIMMDC1 TIMP1 TJAP1 TLCD1 TLCD5 TLR10 TLR2 TLR7 TLR9 TM2D1 TM7SF3 TM9SF2 TM9SF3 TMA16 TMBIM6 TMCO1 TMED10 TMED2 TMED3 TMED4 TMED9 TMEM109 TMEM131 TMEM138 TMEM141 TMEM14B TMEM14C TMEM154 TMEM160 TMEM167B TMEM179B TMEM187 TMEM208 TMEM209 TMEM214 TMEM230 TMEM258 TMEM268 TMEM38B TMEM39A TMEM53 TMEM59 TMEM63A TMEM8B TMIGD2 TMSB4X TMX1 TMX3 TNFAIP2 TNFAIP3 TNFRSF17 TNFRSF21 TNFSF9 TNNI2 TOMM20 TOMM40 TOMM5 TOX2 TP53I11 TP53I13 TPM2 TRA2B TRABD TRAF3 TRAF4 TRAM1 TRAPPC1 TRAPPC12 TRAPPC2B TRAPPC2L TRAPPC6A TRAPPC6B TRIM22 TRIM24 TRIM44 TRIP11 TRIP6 TRIT1 TRMT5 TRPM2 TRPT1 TRRAP TRUB1 TSC22D3 TSPAN13 TSPAN3 TSPAN31 TSPO TSPYL2 TTC24 TTC39A TTC39C TTC4 TTC7A TUBA1A TUBA1B TUBA4A TUBB TUBB6 TUBG1 TUSC1 TUSC2 TUT4 TWSG1 TXN TXNDC5 TXNIP TXNL4A UBA2 UBA5 UBAC2 UBALD2 UBB UBE2E2 UBE2E3 UBE2J1 UBE2L3 UBE2V2 UBFD1 UBL5 UBL7 UBN2 UBP1 UBTF UBXN2A UBXN4 UBXN6 UCHL3 UCHL5 UCP2 UFD1 UGCG UIMC1 UNC93B1 UPF3B UPP1 UQCRC2 USF2 USO1 USP20 USP24 USP46 UTP14A UTP6 UVRAG VAMP8 VARS1 VASH2 VASP VAV3 VCL VDAC1 VEGFB VEZF1 VIPR2 VKORC1 VPS25 VPS36 VPS45 VPS51 WASHC3 WDFY4 WDR1 WDR83 WNT10A XBP1 XPA XPNPEP1 XXYLT1 YAF2 YBX3 YIF1A YLPM1 YPEL1 YWHAE ZBTB24 ZC3H8 ZCCHC8 ZCRB1 ZDHHC14 ZDHHC17 ZDHHC21 ZDHHC23 ZFAND1 ZFAT ZFP36L1 ZMIZ2 ZMYM2 ZMYND19 ZNF12 ZNF142 ZNF207 ZNF22 ZNF224 ZNF266 ZNF296 ZNF331 ZNF350 ZNF439 ZNF490 ZNF506 ZNF519 ZNF576 ZNF585B ZNF678 ZNF70 ZNF706 ZNF775 ZNF789 ZNF791 ZNF814 ZNRF2 ZRANB2 ZSCAN16 ZSCAN32
Column: pnas.2221007120.sd02.xlsx-Plasmacytoid_DCs-Unnamed_0
Caption: Dataset S02 (XLSX)  Click here for additional data file

Paper: PMC10293805 (part 7 of 24)
